Gene lists read by software from the paper's tables and supplementary files (Rummagene). Names were converted to human gene symbols, whatever the organism studied; row order is not kept.

Genes (1000): SLC3A2, DOCK8, ZNF484, H3C8, FITM1, HNRNPD, TRIOBP, WASHC2C, ANXA11, EHMT2, PDHX, CALU, ZNF621, FIBP, PSTK, KPTN, H2BC9, FCGR2A, PGAM4, SLC6A8, IRAK3, MR1, CD320, RBIS, AIF1, MIA2, ELOVL1, TEDC1, H3C4, NMUR1, TMPO, HNRNPA1, NREP, P4HTM, CNTN4, ASIP, SPINK2, CD59, H2AC6, LRRC42, RHEX, FOXN4, CLEC11A, NOL6, TTC32, PLD2, P2RX5, DEPDC4, LGALS9, BRD2, ZNF655, KLC1, ZFP36L2, CACYBP, ITGAL, MAB21L2, ZNF41, EAF2, ATPAF1, TUBA1A, DUSP6, MANBAL, FKTN, NFKBIB, RAP1B, EMC8, PDCD4, SPIRE1, SPECC1, VCL, MTMR2, MAX, SLC9B2, EPX, GSE1, RPS26, TTK, GCFC2, BID, SEC22C, MCIDAS, PDP1, HSPA4L, ZNF586, AMPD3, SIRPD, ZBTB1, ARRDC4, ANAPC13, KIF11, CYP2S1, RNASEH2B, TMEM106C, SLC26A6, BMP8B, ANAPC11, CD160, MLF1, ZNF207, ARMC6, APOBEC3B, H4C11, MEF2C, BCL11A, AURKA, GAA, PABIR3, ZNF44, CTBP2, LMNA, PPP1R8, RAB29, PAN2, OSBPL3, IMMT, TNFSF13, TRIM13, ATP1A2, WRAP53, ZMYND8, TERT, H4C3, CES3, WWOX, OSBPL9, CTBP1, LSMEM1, CELF1, PRLR, MAP4, LPP, MAP3K13, POLR1H, CTDSP1, ARHGEF2, RUNDC3A, CACNB2, H2AC7, SNX15, DEXI, ZNF446, TYSND1, ARHGEF25, BNIP3, HILPDA, APBB2, TERF1, C2orf76, FKBP11, SCMH1, REPIN1, SLC51A, RGS18, UBE2J2, H3C13, ATP11C, MFGE8, SUN1, OR1J1, NFATC3, MSRB3, ZMAT3, ZNF707, SEPHS1, GUK1, RWDD3, KIF9, NR1H3, EXOC7, ZNF688, NAXD, GGCT, IKZF1, MS4A3, WDR49, PARN, ANKRD28, COMT, SAMD1, PTPA, PRSS27, LRRTM2, SYNCRIP, DEFB1, CARD9, STARD5, NAPEPLD, NSDHL, DNM1L, FBXO21, MAGI3, H2BC18, POLG, OCA2, NUP98, GMPPB, WAC, MEF2A, FRS2, MTA1, LY75-CD302, TSPAN2, ORC3, ANXA4, PXN, ZNF383, LARP4, ELP5, ZBTB42, C21orf91, LAS1L, C12orf75, HNRNPA1L2, GIT2, IRX3, ZNF181, LYN, KLHL17, KCNIP2, DCANP1, FMO5, ZFTRAF1, PSPH, WIPF1, LTK, NHERF2, ENOSF1, CCNQ, H4C5, S100A13, PPM1B, CAMTA1, EIF2AK1, TAS2R50, ZSCAN31, FSIP2, B3GNT7, MYBPH, GOLM2, H2BC12, PTGES3, MRAS, EOLA1, SNRPA1, GTF2H2C_2, IKBKB, SDCBP, ZNF747, FBXL15, CHI3L1, CHKA, GPR55, ANXA8L1, FOXD1, MYB, SUN2, SNRPD2, ATXN10, OR6K2, YPEL3, PKM, ACBD5, GSDMD, ZNF398, TAS2R43, KCNC4, TCF15, H2AC11, BCL2, APBB1, PRSS57, SMIM19, GPM6B, CDC14B, MLC1, EPHA1, HAUS2, CNOT7, RPAP3, GINS3, MLLT3, CDK20, SNX18, ECI1, ECD, TRAF3IP3, SPSB2, GPX2, DNAJB6, PTPN22, DSC2, ERP29, MRPS33, SLC2A14, TMEM147, RAD51B, ANTXR1, ISOC2, CERKL, ATF6B, FANCD2, OXSM, PTRHD1, ORC4, METTL21A, PLCB3, CPT1A, RAD54L, LRRC18, TAC4, UPF2, ABCC10, PBRM1, FASTK, PPP2R2A, ASNS, RPS27A, OGG1, TRNP1, SMARCB1, SYNRG, RNASE8, NSD1, MDP1, GOLM1, SSX2IP, CHURC1, PLPP1, RBM43, BORCS7, ACBD4, PTPN6, ST6GAL1, TMEM45A, DPF3, ENTR1, YIF1B, CTSG, LRRC23, PPP1R3B, TGM5, LMNTD2, WT1, FOXP2, CAPN15, NEUROG3, SP100, GRIP1, CHID1, OR10J5, ID1, RABEPK, ZNF195, HYAL3, JHY, SKP2, CFAP418, GMPR2, PRKAR1A, ZNF787, RASA1, ABHD12, SIRT2, PDCD10, RRP12, INTS12, CEP55, CASP3, TM2D3, ZNF790, PHACTR3, ASPM, DAPP1, CACNB1, MCOLN2, H4C2, BFSP1, ECM2, PSRC1, UBE2A, R3HCC1L, HELZ2, PAK1, SLC39A8, GTPBP6, SHROOM1, RAB37, APAF1, SLC66A3, UCHL5, EFHD1, OPA1, SMAP2, MTCP1, CEP57L1, SLC35G6, PDE4DIP, TENT2, H2AC4, NGLY1, PLK1, MTRF1L, RAB23, SHANK1, FBXL14, QTMAN, RPL34, EIF6, SEPTIN5, HOXA6, STAU1, NUDT6, S100A3, RBPJ, SP1, TNRC6C, DNM3, GEMIN2, TRIM59, DTNA, WDR20, CHEK1, PDZK1, UIMC1, ANXA2, PTGER2, DOC2B, KMT2E, XRCC4, INPP5A, ABHD16B, SNX20, PHKG2, AMZ2, H2BC15, SNX5, AKAP19, H2BC13, ILF3, SLX4IP, ARMC5, AR, ZBTB26, RARA, CGNL1, HMBOX1, ATP5PF, CSTF3, NAP1L1, NBPF4, MAPK13, CNNM2, CDK11B, APOBEC3F, MATN2, FDXR, PIGV, NME1, POMT1, RCC1, ADCK1, RTEL1, CD151, CYP51A1, SGIP1, ABCB9, GPR135, SKA2, TIAL1, ARHGAP26, VPS28, KRTAP5-1, RAB3C, CLMB, POFUT2, ATP1A3, H2BC3, DPP3, PRKRA, H2AZ2, ABTB2, NPRL3, SLC38A10, ANKRD33B, GTSE1, DMAC2L, DKK2, ZNF469, KLC4, FKBP5, CCDC62, H3C1, WDR44, PRMT3, XAF1, DIABLO, NFIC, BAG4, C2orf15, PPARD, ARMH1, IFIT3, CCDC157, ZNF12, KLHL7, IQCC, TARBP2, DNAL1, CPNE1, DHDDS, ACSL4, APEX1, H3C15, GFI1, HAGH, PCBP2, TYROBP, HHIPL1, TCAF1, AIDA, TARP, AIMP1, ALDOA, LSMEM2, THAP5, TRIQK, STAR, SUOX, SLPI, TAB1, ENTPD4, SKP1, NXPE3, MLH1, RPL17, B3GNT4, STK36, TSC22D1, YWHAZ, DPCD, RPL21, ATXN3, M1AP, PRC1, HNRNPC, SHTN1, ATP6V0E2, RNASE2, NUB1, SLFN11, RECK, ROBO3, ZBED5, NEURL1B, GPANK1, CREM, MYBL1, TRIM26, ZNF664, EEF1AKMT3, CLP1, MTIF3, METTL26, CANT1, TNFSF10, ICE2, MTFP1, SMARCAD1, MADD, TRHDE, DLX1, TAF1A, SIRPB1, PSMA4, GABPB1, KAZN, ABL2, PMF1, ADD3, IFI16, MVK, ARHGAP9, SOD2, PDCD2, PAIP1, SNX21, DTWD2, RPL36, ENDOG, KIF14, ACKR4, FANCC, NAAA, RASSF1, TFCP2, ARL2, UBR2, DNAJC5B, CEP170, POTEE, CD37, RCAN3, TMEM59, PLAC8, RALGDS, ITGA6, FGFR3, RAB11FIP3, WDCP, MICOS10-NBL1, MTERF2, H4C8, TSC22D3, H3C3, RAD51D, SETMAR, TMA7, MS4A6A, TMEM177, DDAH1, EXOSC3, FHL3, ARMCX5, VPS13A, EEIG1, SYNPO2, AP3B2, ZNF174, INTS6, PCTP, SLC2A6, MSMO1, KAT8, H3C10, OGT, LIMS1, CHD8, HCK, PPP6R3, KLF11, IFT74, ZNRF3, H4C14, TASL, H2BC11, IRAG2, FES, RASSF9, LYPD6B, ZNF234, TNS1, H4C12, EZH2, APTX, A4GALT, ALCAM, CDCA7, MSANTD3, TPI1, LRRC34, SULF2, DPH6, ARG1, MDH1, PLD4, DCAF11, LETMD1, H2AC8, ZBTB16, MYOT, STAU2, FUT4, USP43, DEPDC1, ARHGAP11A, H2BC14, COL9A3, AGFG1, AQP3, ATP11A, EEF1D, AKR1B1, SAP130, PRTN3, KRTAP12-3, CD33, SMIM29, WNT2B, MGST1, NEK6, NEXN, NDRG2, BAIAP2, TRMT1L, TM9SF1, NDUFB4, ST3GAL4, PKD1, SCFD1, OR6V1, IFITM1, ADNP, S100A4, SLC35H1, NCOA7, TAS2R46, MRPL23, ZBTB14, CACNA1A, NHSL2, CNOT6L, PLEKHA8, KCNJ5, KLHL30, FAM156A, C12orf76, VRK3, SAXO6, SLC25A11, ZMYM3, CSDE1, H2AC13, ARF1, LYAR, FIBCD1, PLEKHB2, KIAA1549, CENPA, IL6R, RNF175, PIP5K1A, TCEAL1, HMGA1, WNT7B, DIMT1, H4C4, MAN2C1, PML, SMPD4, TCAP, BMAL1, ANKRD35, SERINC5, EEF1B2, MMP17, ANKRD37, DLL4, FAM111A, PPP1R1B, PIWIL4, EDEM2, LIN54, OIP5, OR10AD1, P2RY6, TOPORS, PPP1R12A, PYM1, HYI, ZDHHC13, ZBED1, RBM19, INTS9, ELMOD3, VPS54, TREX1, MRPL2, UBE2E3, ISOC1, LAT, MACROD2, ATXN2L, SLC2A5, H2AC17, TBL1X, CCNB1IP1, CAPZB, NFYC, STARD13, RAMP2, GTPBP10, ZNF83, NR2C1, PUDP, HIPK1, PPT2, PEX26, MNX1, ALDOC, ZNF48, CRY2, CHTF8, POLDIP3, XRCC3, TXNRD1, FSD1L, PSMB8, SERPINB10, ZNF559, GSTM1, PTBP1, LSS, DOK3, MGAT1, SPNS3, DNHD1, COPS2, BMP8A, ARAF, DLG1, KIRREL2, PDE6H, UBE2E1, H2BC5, LOC391322, ZNF268, PDLIM1, HNRNPA2B1, TAS2R13, FBXO43, DEF8, TAS2R19, HENMT1, TBX19, BCL7C, H2AC12, TOM1, TM2D2, LDHA, ITGAM, SEPTIN9, HES2, SIRT6, GNB1L, ATG9A, EIF3B, GPI, CASP8AP2, UBE2Q2, OR1G1, MTX3, H2BC17, YBX3, GAL, MBNL1, MPO, RPL12, DLGAP4, DNAJC12, AOPEP, RRM2, LOX, TATDN3, CCDC50, GLUL, PYCR3, YY1AP1, INTS6L, RAD17, CCNA1, SEC61A2, BZW1, ATF7, USP48, BLTP3B, DKKL1, VIT, HNRNPF, AFF3, SLC40A1, ZNF652, HK2, ZHX1, RAB40AL, FERMT1, MELK, GPR146, TEX9, LCORL, OCLN, IGFBP7, CCDC122, EIF4A1, DRC8, LRMDA, GEMIN8, KIF17, RPP21, NNAT, NIF3L1, DKC1, MANEAL, SCAI, GTF3C6, HSH2D, STAT6, H4C13, LHX2, SPNS2, SERPINI2, MRPL11, SUMF2, DYRK3, ATE1, NUP58, NSD2, H3C2, BAZ1A, CMPK2, H1-6, MINPP1, MT1E, GCNT1, ANXA8, GPRASP3, HSD11B1, MXD3, ASMTL, TOMM5, ANKRD18A, DELE1, SENP7, RANGRF, H3C12, G6PD, TDRD3, KIAA0930, CDH24, LMO2, HSBP1L1, CCDC169, NF1, MT2A, PCYT2, USP2, NHP2, ICA1L, SLC25A19, POC1A, CYS1, BRMS1, ZMYND12, NUP62, EIF4E, TNIK, COQ6, SESN3, DHRS3, GHDC, ST7L, TMEM129, PATZ1, RAC1, PHKG1, KCNQ4, AKR7A3, ACP3, KIF2A, MT1X, ZFYVE27, ALKBH2, COPS7A, H2AC16, H1-5, HBP1, ECI2, COL11A2, MVP, H2BC26, SMC4, DSN1, HDAC9, BTN3A2, SLC68A1, UBQLN1, EYA1, CARMIL1, RAP1A, PRELID2, H3C7, FBXW11, BTN2A1, TBC1D14, SDHC, PDZD7, NFAT5, GLG1, LACTB, LUZP1, IL1RAP, KLHL26, SETD4, UNC45A, UBE2D3, TCF23, PRORP, H2AC14, GLMP, SORL1, LRR1
Column: mmc3.xls-Sheet1-Unnamed_1
Caption: 43.05 to -32.31 in DEGs, from 32.81 to -34.86 in lncRNAs (Supplementary Table S5, **Supplementary Table S6**)  Supplementary Table S6The Foldchange of down-expressed coding transcripts in latent-infected THP-1 cells libraries compared to mock-infected group

Genes (1036): TRIB3, SDCBP, PPM1M, RPS6KA5, OR10A5, REP15, HNRNPF, LRRC70, IFT27, TSSK4, LRRC8E, CHEK2, PLEKHA8, NCDN, SERTAD3, FCHO1, PLEKHG5, TCEAL4, IL4I1, MYO1B, XBP1, UGCG, ADAR, SNX22, NPTN, PTPRE, IL23A, GEMIN8, CACNA2D4, OSCAR, TGIF2, ZMYND11, TOB1, GPRC5C, KCNE2, DPM3, BAIAP2, B4GALNT1, FNBP1L, DGKH, LIMS1, PLPP1, DEF8, ENTREP3, CSF2RA, ADGRG3, DIP2A, DPP8, PPIP5K1, RBM39, FOXM1, PICALM, TCP11L2, TMEM106C, CUL7, TRMT10A, NAMPT, GRIN3B, DSP, AGTRAP, SLC3A2, C17orf67, SDF2L1, HSPA1B, BUD13, HYOU1, NPBWR2, PDCD4, ATXN7, MIDN, RBM34, CYP1A1, PCDHGA12, DIPK2A, SCARB1, PPOX, MAGED2, MSANTD3, SLC6A6, TRIOBP, ZFAND6, NEIL2, MORF4L2, VPS37D, RIBC2, SDS, ENTR1, MTHFSD, BPI, EIF3C, OR4D11, LRTOMT, GPR32, LSP1, ZNF621, TUBE1, TUBGCP5, MANF, MEIS2, DUSP22, DNAH10, EPB41, FAM110B, RIBC1, CACTIN, ACVR1C, PRKAG2, ABL1, ISCU, SGK1, TIAL1, SLC12A6, SPHK1, DNAJC21, TNFAIP6, AGL, MSMP, SHMT2, NUTM2G, SRRM3, IMMT, BHLHE41, ZNF189, CTNND1, APOE, NFKBIL1, FYN, STPG1, HDAC8, CALU, SYCE3, PKM, MAP2K5, RAB41, MLST8, CYTIP, SCIMP, ULBP2, SMAD3, MVP, NIT1, NFKB1, ITIH4, ELOB, SLC16A6, AJAP1, VAX2, ZBTB43, GPR108, TBCEL, ZNF397, RELA, RBBP7, IER3, SH3PXD2A, STAU1, SERF2, SGCG, GPR19, SDSL, PEX16, TSFM, SGK2, TBC1D26, ATG101, URGCP, IQCH, SMAD7, NDUFB6, SQSTM1, IRF7, OLA1, MLF1, SMAD2, F2RL2, CPT1B, ICAM2, VSIR, SH2B3, TMEM91, RFC5, CHURC1, IQSEC2, HEMK2, INHBA, SEC31A, NR3C1, CPVL, CNOT4, IARS1, KIAA0513, TIPARP, CYBB, ADM2, BTBD18, FOSL2, SOCS3, ARHGAP26, BAIAP3, FN1, PDE6G, ARHGAP25, THEMIS2, PRRG1, WSB1, LYSET, TGFB1, MINPP1, TNIK, ZC2HC1C, SCYL3, MS4A7, NUDT1, CAMK2G, KLC1, FRMD5, HMX3, CDK20, RFC3, P2RX5, FMNL1, ARPC4, TCEAL1, DRC9, FXYD6, MRPL21, MNX1, PLAUR, KIAA0586, CYREN, LEMD2, FAM174C, TPBG, VPS13A, ZMIZ2, P2RX7, FNDC3B, MAX, MTMR14, CACNB2, TNFSF14, RTKN, CDC42SE1, GBP5, DNASE1L1, LMO7, GNLY, ZFAND2A, GPBP1, ADCK1, AKR1A1, POC1B-GALNT4, BRMS1, FXN, STC2, ADD3, TINF2, ZFYVE27, SH3BGR, TMEM117, SLC66A1, ANKRD28, EIF1AD, BRPF1, SLC39A8, SEC14L2, SEMA3B, REV1, IRF2BPL, SCNN1D, TBL1X, RNF185, ARHGEF1, LAS1L, CDKN1A, STEAP3, LYRM9, ZMYM5, QKI, FOXO4, RABGGTA, METTL17, AGPAT1, GRIA3, ABHD6, CTPS2, TMEM230, CES1, CSRP2, OR1I1, SDC4, FKBP2, DUSP16, KLHL7, SPIN2B, TMEM216, TRPA1, TM9SF1, DUSP6, PDP1, MEF2A, IFI30, FAM156A, CEND1, CD300A, H2BC5, ENTPD4, DYRK1A, NPAS1, BAG6, SLC50A1, OLFML3, SNRNP35, NUDT17, ACVR1, RASGRP4, PORCN, SSBP1, FBXO21, HOMER3, TDRKH, NDUFAF5, MCFD2, SELENOS, HSPA6, RPL10, LARP6, ATE1, ITGA9, ARSD, ZNF517, MAP3K7, NAF1, HRH1, SHTN1, ATP2C1, NEDD1, DISC1, CSF1R, SEZ6L2, DPYD, TSC1, KCNQ4, PBRM1, HMGB2, PAM, MTFR1, WDR20, PRNP, CLCN3, LFNG, CRELD1, MAP3K12, SEC24C, ABR, IRX6, METTL25B, SH3YL1, SP100, GFI1, KASH5, ATRIP, ARHGAP4, KRABD4, EMC9, PEAR1, RBCK1, MGLL, PIP4P1, ADIRF, SH2D5, EYA1, NDST2, SCG2, FAHD1, SLC37A2, ZNF707, BORCS7, SEMA6B, HOXA2, VIPAS39, FPR2, RCN3, ATP5MK, CEP85L, PTGDS, EBI3, CD5, TMEM139, PPIAL4G, MRPL52, LPXN, BCAS4, FKBP6, FBXO17, MSC, COL7A1, CCNH, GSN, DRC7, LY75-CD302, SCRN1, ASIC3, RBKS, IFITM10, RHOV, RNF166, TNFRSF14, CD68, RPN2, ALX3, CASP1, HSPA1A, ATF6B, SIPA1L2, LENEP, MCM7, NCAPH2, ZDHHC4, MEFV, ACP1, MARF1, OGFOD3, CXCL8, CMIP, UBAP1L, NOTCH1, IP6K1, PLA2G4C, CNIH3, H2AB1, YME1L1, CARS1, CCNJL, TM6SF1, NQO1, PPP4R3B, MARK2, GPC2, SYNJ1, ATP2A2, GRB10, MIS12, SLC39A9, RANGRF, C3AR1, GNL3, MZF1, SPATA7, GGCX, EVA1C, OPRL1, MYH7B, APC, SLC39A14, RBM38, RELB, TCEAL3, OR5C1, BEST1, ELMOD3, EHMT2, CELF2, DUSP4, LSM10, DNAL1, ENTPD6, NCOA3, SLC30A1, RCC1, VRK2, CCDC112, ZNF655, RPGRIP1L, PLD3, SIAE, G0S2, SPPL2B, TIGD6, SLC35G1, KLHDC8B, CADM4, REC8, CASTOR2, DEFA1, ATPAF1, GMPR2, NAE1, DTNBP1, UCN, TRIM5, PHF11, NPTX1, MMP25, SLC26A6, SIRT5, WDCP, RBM11, SCG5, GPR137B, YPEL5, INKA2, BRI3, LTB4R2, ATRAID, TJAP1, MCAM, TNFRSF12A, RNF4, ZNF341, AGPAT3, PDE4B, TKT, RHCE, PPP2R2A, ZFP36L1, ZC3H12C, NUPR1, CTBP1, IL4R, CTNS, ATP6V1C2, ABCC1, ZNF668, PCBP3, RAB6A, KAT6A, MADD, SEL1L, PGAP3, ATF3, OVGP1, NME2, GLIS2, CAB39, ZDHHC7, CIZ1, CBX7, SPIRE1, GJA4, EGR1, SESN2, PIK3R5, R3HCC1L, SRPK2, CBX3, PIGC, UBL7, ZNF333, TATDN3, HBEGF, SLC22A31, ZNF200, MEPCE, MARCO, EBNA1BP2, PPT2, MBD1, EHHADH, MRPL43, TJP2, DRC10, ATF4, CCPG1, IFT46, FTH1, PPARG, MAMDC4, QRICH1, BANP, ZNF493, CPTP, RHD, GON4L, NNT, FUZ, NR1H3, COPB1, GLMP, TMEM50B, HCST, HIPK2, AOPEP, CLGN, MAP3K13, CAPRIN2, EFEMP2, DNAJB7, COG5, CLINT1, GGT1, DNAJB5, UBE2E3, ACIN1, EVI2A, PILRA, MXI1, FASTKD2, ZNF44, GGA1, UBALD1, GDPD5, FCER1G, TBX2, MAP7D3, RPSA, MLKL, MAML2, RARA, ITGAX, MAPRE3, RAD9A, BBC3, LRP1, CRELD2, NMNAT3, FGFR4, NOP2, OGN, CYBC1, ZNF408, ZNF586, MBOAT7, GPSM1, INHBE, CAPN3, CCN4, ANKRD9, NUP98, OPA3, NBPF15, RAB2B, CD74, ADCY6, FZD9, TOR1B, GCNT1, VEGFA, BCL2A1, CTBP2, TMC6, CSF2RB, IL1B, AMY2B, MTERF2, GTF2IRD1, MAN2C1, CPSF7, OPTN, RCHY1, CCDC107, CASTOR1, PSME1, STAMBPL1, RESP18, EXOG, XAGE1B, RHOT1, IFT88, GMNN, MAP6D1, CEBPB, RFC2, PEX11G, HSCB, CTSD, VASN, ARHGAP33, EXD3, B4GALT7, CSTF1, ANO10, TCN1, ZFX, YPEL4, BAIAP2L1, B3GNT8, EIF4G2, C1R, MAP4, PPHLN1, GABPB1, HES1, GSTA4, PSAT1, NEK8, ANXA2, SYNCRIP, CMTR2, CHMP5, ALCAM, SPATA25, KRABD2, MAPT, ELF1, CDK2AP2, CMTM1, TMEM121B, AKNA, OR2B11, FCAR, LRRFIP2, ZDHHC3, CAPN10, PROB1, LAMTOR2, PNPLA8, JDP2, RNF170, MR1, ZNF607, CD55, CAPN1, DNAJC3, NFKB2, DNAJB11, CHCHD7, RPS24, ZNF234, TEKTIP1, GNE, UBE2D3, SHC1, TRIM9, SPATA13, ICAM1, INTS7, PATL2, NRSN2, SSX2IP, CHAD, SAMSN1, LRRC25, SLF2, TSEN2, PLEKHB2, MAFB, BCL2L11, CRYGS, TNXB, DNMT3A, CDON, TRPV1, TPM4, AKR1C1, H2AZ2, CCT6B, ZBED5, APBB3, TUBD1, MTHFS, HMOX1, SLC43A2, ZNF652, PECAM1, TAF9, PHLDA1, PDCD2, RNF38, PLA2G4B, RUFY1, NOL3, SPATA31F1, OR4M1, TNFRSF10B, HSPA5, WNT8B, PDGFA, ALS2CL, STAT2, RBM23, AARS1, DUSP15, ZSWIM7, CCDC88B, MILR1, B9D1, SLC66A2, ALDH3B1, FBXL5, KYNU, MFSD2A, USP39, MPPE1, ACE, IL15RA, SULF2, TMEM266, CSF3R, GAA, TMEM205, CD9, TYROBP, SUV39H2, UBE2V1, IFT43, RNF213, PLK3, WWOX, NUDT22, EMP1, RGS19, PMF1-BGLAP, VEGFB, GPANK1, NCF4, LDLRAD3, BTN3A2, TMC8, ABCA1, KXD1, ING1, GABRD, PTPMT1, ACADVL, TP53I3, PSEN2, ALOX5AP, LAT, CPD, FHIP1B, CST7, YY1AP1, GTPBP10, PCDHGB2, GGT5, ANKRD13D, IRS1, HERPUD1, CCNQ, ZGLP1, PDE4DIP, CD46, WIPI1, UEVLD, KREMEN2, BTN3A1, JUN, ZFAND5, CHAC1, STAG2, ARMCX5, CTIF, SAMD11, WDR45, ABCF2, CCDC183, G6PD, LRRC23, ZNF266, TAF1A, PPP6R2, EIF5A, LANCL1, CDH23, ANXA1, PARN, HSP90B1, PSMC4, LYRM4, CCDC24, DUSP18, GPATCH4, MNAT1, GPR84, MMP9, SPATS2L, GEMIN2, PLEKHG4, SLC11A2, RIPK3, AMPD2, PEX26, ABCA7, PPP1R15A, SLC38A6, NSD2, DIO1, ATP6V0A1, SAXO6, CD52, GANAB, GK, CHKA, RBAK-RBAKDN, SLITRK4, RBP7, ELP2, RAE1, TBC1D14, TRPT1, CEP170, NIPSNAP1, RNF130, NFIC, VPS9D1, UCN2, BMF, DDX39B, FKTN, TICAM1, SF1, DNAH17, MICAL2, DEDD, ARFIP1, PLEC, IRAK1, LIN7B, ADAMTSL4, ADSL, ATF5, NCF2, CASP8, PTGES2, ITPKA, SLC7A2, MGAT4B, RAB30, NPL, PRAME, CYP26B1, RILPL1, KDELR3, ATAD3A, BTBD9, EWSR1, ORM2, DPP3, IDS, DDIT3, TMEM120A, SLC16A2, ZFAND4, SCAND1, ATP6V1H, MTIF2, PCBP2, CCDC121, S100A12, IZUMO4, OLFM2, BCL3, RGPD5, PHTF2, PIGT, CABLES1, MAP3K5, LEPROT, THBS1, RASSF1, ASRGL1, OR1K1, FCGRT, PDE1B, ADGRE2, PPP4R1, ANG, APAF1, SLC11A1, DPH2, RABAC1, DOCK4, CR1, LRRC75A, OVCA2, PDIA4, SFXN5, MAST3, SMPDL3B, UPP1, PTPN2, FAAP20, RTL8C, AJUBA, KCNG1, HPCAL1, FGD4, ARRDC2, SUOX, NFKBIB, DERL3, NIN, CENPS-CORT, CEP152, WDHD1, GAS7, KLHL5, FGR, SH3BP2, ECI1, MMP14, DHX58, ELFN1, CTC1, FAM114A1, DPM2, ITSN2, PPM1N, PPP2R5C, ERAP2, TCF19, UNC5CL, CCDC102B, RELL2, USF2, SLC10A7, CCDC77, BACE1, PDCD1, SAT1, CLCN5, MAP1B, TM2D3, LRRC28, HBP1, EEF2KMT, CDK11B, RPP38, CARD8, ANKFY1, SCAI, ADAMTSL5, SCP2, PRR5, KLC3, CKLF, P2RX4, WARS1, SRP19, TPM1, IGFL4, LSS, LHB, IKBKB, MROH6
Column: mmc2.xls-Sheet1-Unnamed_1
Caption: values ranged from 43.05 to -32.31 in DEGs, from 32.81 to -34.86 in lncRNAs (**Supplementary Table S5**)  Supplementary Table S5The Foldchange of up-expressed coding transcripts in latent-infected THP-1 cells libraries compared to mock-infected group

Paper: PMC7126988
